Source: Rummagene, which extracts columns of genes from supplementary tables. Genes are given as human symbols even where the study used another organism, and not in the table's order.

Genes (59): AQP12B, PTPRD, FLI1, DAB2IP, LOC400499, SESN1, HES1, MYO6, VEGFA, ARRB1, PLSCR3, ABLIM1, CA7, CYP3A4, YWHAZ, OGT, ROS1, PTP4A1, GUSB, OBSCN, PHF10, IGSF9, RAP1B, SLC36A4, AQP1, SLC13A5, EML1, KIF2A, HOPX, UQCRFS1, RHBG, GLUL, ATP1B2, LYPD5, NT5DC3, CPAMD8, TIMP3, HPCAL1, ACHE, SLC17A5, SLC6A13, RCN2, LOC102724652, PHLDB2, ATP13A3, PRDX1, TANC2, SEMA6D, FOXP4, NDRG3, KCNJ12, ABCC1, SLC1A2, CHKA, TBC1D24, PLOD3, B3GAT2, CKB, POLR2L
Column: aba9869_Table_S5.xlsx-Astrocytes_A-Unnamed_7
Caption: aba9869_Table_S5.xlsx

Genes (79): TMEM167A, CA7, FEZ2, FLVCR2, ATP5MF, PRP4K, COX5A, NDUFS8, MFSD6, EMC3, MKNK1, DNAJC4, SLC6A1, GHITM, RPL37, MARK2, DUSP7, GBA1, ARRB1, PPIG, ALX4, GNAI2, SLC22A5, RPL30, CHKA, TMSB4X, SPCS1, PIN1, TIMP3, NT5DC3, DCTN3, POSTN, OGT, PHF10, FAM8A1, MYO6, CLTA, SMIM14, CD63, APOOL, PLCXD1, PHLDB2, FANCD2, FLI1, TXNDC15, TET2, CRAT, COX6C, SLC31A1, ROS1, GLUL, LOC400499, RAPGEF2, ATP5ME, SPTBN1, NDUFS7, UQCR10, UQCRB, COXFA4, TMED10, CDKN1B, HES1, DENND5A, SERPINC1, SESN1, NACA, NDUFS5, TARDBP, TIMM10, OXR1, RPL36, GPCPD1, RPS10, ISCU, GABARAP, AKR1B10, KIF2A, SLC1A2, AGTRAP
Column: aba9869_Table_S5.xlsx-Astrocytes_B-Unnamed_7
Caption: aba9869_Table_S5.xlsx

Genes (38): CYP3A4, DENND10, TET2, PHGDH, PIP4K2B, SCD, FAXDC2, ECE1, TM2D1, AASDH, LRP2, ALK, KLKB1, GPCPD1, HM13, DUOXA1, CTSD, PLCXD1, PLOD3, GNAI2, FAM135A, UNC93A, ALDH1A3, CHI3L2, AGRN, CPVL, CRYAB, PHF10, AGTRAP, F12, ATP13A3, TMEM86A, OBSCN, ABHD12, PHLDB2, TSPAN11, TBC1D24, POSTN
Column: aba9869_Table_S5.xlsx-Astrocytes_C-Unnamed_7
Caption: aba9869_Table_S5.xlsx

Genes (120): ECE1, SCN2A, H2AZ2, PDIA3, LRIG3, LRRC70, B3GNT5, DHRS11, ADHFE1, CRIP1, LRP2, PPIF, CYP3A4, PABPC1, SOD1, TUBA3D, TXNDC2, GEMIN7, RPL15, APOD, SETMAR, SLCO3A1, GLRA1, RAB27A, EIF4A2, CAMK2D, FGFR2, AKAP6, ATIC, QDPR, PRSS16, DENND10, EDA, CD63, SCD, CYB5B, ACTG1, MELTF, NID2, NPC2, BNIP3, SUGP1, ALDH1A3, RAB3IL1, ABCD2, ACADSB, HOPX, RBM14, NT5DC3, ANPEP, NAV2, NEURL2, AASDH, PSPH, ARHGEF10, PRDX6, UGT2B15, ATP6V1B2, NXF1, EIF5A, H3-3B, RPLP0, GRINA, GAPDH, GPAM, CCT5, TUBB2B, CDK5RAP2, EIF4EBP2, NME1, STARD3, SELENBP1, MFSD11, AGRN, EEF2, EEF1A1, CYP3A5, GULP1, PTP4A1, ENDOU, HM13, DENND5A, METAP2, OST4, BMP3, CRYZ, CHI3L2, RHOA, LRRC59, CAPRIN1, MPC2, KCP, TRHDE, ALDOA, FASN, SLC17A5, PHGDH, SLC2A1, SSR1, ATP6AP2, NOVA1, TNXB, NPC1, RPS5, HPGDS, SLC46A3, SLC5A8, CTSF, NUCB1, AAMP, YWHAE, RPL21, CSMD3, DPEP1, CSDE1, ACHE, OAZ1, HEXB, SV2B, NLGN1
Column: aba9869_Table_S5.xlsx-Ensheathing_glia-Unnamed_7
Caption: aba9869_Table_S5.xlsx

Genes (92): FOXP4, BMP3, ATP6V1G2, MBNL2, LDLRAP1, CHMP7, PHGDH, AQP1, CYP3A4, RPS11, COQ3, CCT5, SLC7A9, RPL6, ISOC1, RAB3IL1, RPL12, RPS8, FAM20C, MED6, PNLDC1, THAP9, CSTF2, NID2, GSTT4, FASN, DGCR2, RPL13, XDH, ARRDC2, RPL23, EIF1AX, TSPAN11, SLC2A8, WBP2, LRRC59, MAP7D2, STX2, SPEN, PPIB, GNB1L, ANK2, FAU, ENDOU, RPLP1, HSPA8, NPC2, DHRS2, MMEL1, CDKN1B, EIF5A, TTC14, ATF4, KCNJ12, BZW2, ATP1B2, JAKMIP3, ATP6V0C, RPL7A, AGRN, RAP1B, ACP2, ATP6V1B2, RPL9, SMOC1, RNASET2, COL4A6, ROS1, CYP3A5, TXN, CPAMD8, PTP4A1, SPARC, ABHD8, RPL35A, TMEM41B, RPLP0, AKAP6, AMPD2, EEF2, LPIN2, RPS27A, CALU, MINPP1, FIS1, AREL1, RPS5, HERPUD2, RPL8, CREBL2, RPLP2, NRG2
Column: aba9869_Table_S5.xlsx-Perineurial_glia-Unnamed_7
Caption: aba9869_Table_S5.xlsx

Genes (246): GK5, FERMT2, SMPD1, SCD, CYP3A5, ASCC2, NGLY1, CYP2J2, GPR107, ZNF300, NAA80, FOXG1, TNIK, TSPAN11, VLDLR, SYNE1, VDAC2, TECPR1, TXNDC2, UQCRFS1, NPC2, MTARC1, TXN, PHB2, MRPL42, NAT9, CHRNA10, H2AZ2, PHACTR1, TUT1, RAB3IL1, CLIP1, ABCG4, PTK2, GAS2, RNASEK, FASN, NAV3, MMGT1, SAMD12, NACA, TSPAN31, DBI, PNLDC1, MRPS21, SLC16A12, DENND5A, RPL24, CACNA1C, RBBP6, ABHD8, ADK, SLC24A4, GAPDH, ACADSB, B4GALT1, UPB1, CCT4, EFL1, B3GAT2, SLC3A1, RBM39, POLR2G, BIN1, SERPINI1, MTMR10, RNF11, PSAT1, TRAPPC5, ARSJ, NAA50, ATP6V0A1, RANBP1, MELTF, NDUFB2, ZNF106, EIF4EBP2, RBMS1, PLEKHA5, SPTBN1, DLGAP1, SREBF1, SCARB2, HNRNPK, MPV17L, ABHD3, UQCR10, PSMA5, NTM, FEZ2, NPC1, NDUFAB1, XDH, TCAIM, SLC2A1, PARPBP, ATP5MG, TECR, BZW2, CLTA, ACACA, CD63, CRLS1, YWHAE, FAM13A, RPS27L, NUCB1, MAP7D2, ANKS1B, WDSUB1, LMAN2L, YPEL1, HSDL1, ATP5F1A, MBOAT2, DUSP7, PPP2R1A, OSTC, ARFRP1, CPT1A, ATP6V1B2, CSMD3, GULP1, EEF2, UBN1, RAB6A, FRRS1, PPP2R3C, CYB5B, ANPEP, UBR4, SNRPF, VDR, POU6F2, ANXA11, APOD, CERS6, RPL6, TENM3, SEC11C, CACNA2D3, PTRH2, NBEA, LRIG3, PRDX6, MYL12A, PPFIA2, CASK, CTSL, ATP5ME, CILK1, TUBB2B, TUBGCP6, ETFB, GRK3, A4GALT, KCP, LMTK1, LAMTOR5, TRNAU1AP, PMP2, ESD, ADD1, BABAM2, HMGB1, NDUFV1, SLCO5A1, BNIP3, CEBPE, PARP1, NDUFV3, IPO11, ROS1, SETMAR, SLC26A11, UBP1, KDM1A, GPAM, COL6A5, WIF1, HSPA8, HADHB, PCYT1B, G2E3, CYP3A4, PARL, SMYD4, OAZ1, ALDH1A3, SV2B, SLCO3A1, STX8, SERPINC1, PDE4D, ARHGAP20, AFMID, RNASET2, DHRS11, PSPH, SLC35B2, SAMM50, MMP24, MINPP1, HPGDS, PSMB7, NEURL2, FAN1, CFL2, ANK2, GEMIN7, FARP1, DPEP1, IDI1, DERL1, TAF15, DLST, ECHS1, CHP1, SPATC1L, ARHGAP18, AGRN, CHAC1, ATP6V1G2, DDR2, IFI44, QKI, PPIB, EIF5A, SNX24, SLC5A8, TMEM256, SH2D5, EEF1B2, CDKN1B, ENDOU, SOD1, ATP6V0C, SPCS1, CHI3L2, RPS13, SLC30A1, HERC2, CASP10, H3-3B, SOX2, CYGB
Column: aba9869_Table_S5.xlsx-Cortex_glia-Unnamed_7
Caption: aba9869_Table_S5.xlsx

Genes (121): AKR1B10, MGST1, COL6A5, SLC17A6, EMC7, MFSD6, HACD2, CNPY2, VEGFA, FTHL17, CD82, MANF, FLVCR2, ECE1, PEX10, CCAR2, PEAR1, UNC93A, IGF1R, TMEM256, RAPH1, TMEM214, ADK, TMX1, SDF2, PLPP6, CNIH4, VAT1L, PLOD3, VPS13B, TMED9, FUT8, PMP2, PSAP, SEMA6D, PTN, KIF2A, CD63, PRSS8, TMED2, GLDN, YBX1, ENDOU, CTSV, UNC5C, MARK2, FTH1, FGFR2, EMC10, EMC3, EXD2, SLC7A9, CHRNA10, CPM, NDST2, PLIN1, BCAP31, LEPROTL1, FAM89B, ERLEC1, SMPD1, AFMID, SQSTM1, SLC50A1, RBFOX2, LAMP1, FAXC, TMEM179, ACVR2B, IFI30, BAHD1, ZNF512B, BOD1L1, NTAQ1, CREG1, SCARB2, MDH1, PLXDC2, SCHIP1, SMPDL3B, SLC35F6, EPB41L1, A2M, CYP3A4, GLMP, HSPA5, MIDN, ACP7, GALK2, PPT1, GSTT4, TET2, CRYAB, PLIN2, SSR3, FCGBP, PPIB, TP53I13, SGSH, GSTT2B, GPT2, LIMA1, ACHE, TMBIM6, CPAMD8, THEM6, FOXP4, VKORC1L1, FRK, HSP90B1, ENTPD5, SESN1, CMTM4, MPDU1, CRAT, TMEM82, PFN4, PER1, SRGAP1, SHISA4, DPEP1
Column: aba9869_Table_S5.xlsx-G0-Unnamed_7
Caption: aba9869_Table_S5.xlsx

Genes (51): GNAI2, ERAP1, ATP13A3, CHMP7, ALDH1A3, RNASET2, OBSCN, NUPR1, MMEL1, TXN2, PLSCR3, RPL27A, ACP2, PPP2R3A, SLC13A5, GLRA1, RPL9, RPL7A, AGRN, PTPRB, PNLDC1, AAMP, LRRC59, GK5, GALK2, PLRG1, PLPP1, FAXDC2, KLKB1, RPL6, UGT2B15, TUSC3, PHLDB2, CYP3A4, TNIK, PTN, A2M, LOC400499, U2SURP, CAMK2D, TMEM86A, AASDH, RPL13, TRHDE, FCGBP, CTSL, SCD, TNXB, COL6A5, HOPX, SPCS2
Column: aba9869_Table_S5.xlsx-G1-Unnamed_7
Caption: aba9869_Table_S5.xlsx

Genes (229): SPCS2, RACK1, RPL8, YWHAE, RPS27A, RPS20, UROS, TSPO, TXNDC2, RPL27, NRG2, HEXIM1, FAR1, SLC35F6, RTN4, PTCD2, RPL24, AUTS2, CAMK2D, ANK2, RPL32, B3GNT5, SEC23A, HINT1, CANX, TRIP4, PEBP1, RAB14, RPL23, RPS6, EIF2S2, SDHD, HECA, RPL23A, EEF1B2, GEMIN7, RPS19, RPSA, TOMM20, UBA52, HDLBP, EIF4A2, ATP6V1G2, CIAPIN1, EIF1AX, RPLP2, RBM14, RPL18, DHRS11, RAB32, RPS4X, FIS1, GPR139, RPL35, DAD1, RPS21, RPS8, RPS14, CD63, SCARB2, RPL6, TPT1, NDUFB5, RPS7, EIF3E, FTH1, ETF1, MAP1B, LAMTOR5, ATP5F1D, OXA1L, UBP1, RPL7, RPS18, RPL35A, RPS15, ELOVL7, PABPC1, CREBL2, AFMID, PSPH, TRAPPC5, ATP6V0C, NME1, BCO2, ATP5ME, APLP2, MMADHC, HOPX, SLC25A6, GSTT4, PPIF, COX18, NCBP3, AJM1, HADHB, RPL34, TRMT10C, HPGDS, ATP6V1F, RPS16, NUPR1, TNRC6C, RPL18A, PLPP4, NPC1, VDAC2, TOB2, RPLP1, NPC2, H3-3B, PRDX1, ADISSP, RPS3A, CCDC124, NADK, ATP6V1B2, CTAGE15, RPL12, MADD, ECHS1, ARRB1, RPS26, AMPD2, PMP2, CHDH, RPL15, EEF1A1, DNASE2, RPS13, PARK7, RPL36, RPS5, LARP6, CAPRIN1, PDCD2, RPL14, RPS11, ZFAND6, RPL13A, RPL10A, RPL28, CRIM1, THAP1, DHPS, HK2, RPL21, MOCS2, PSMA5, RPS3, SRSF7, RPL7A, MDN1, PABPN1, SLC1A2, BNIP3, RPL9, ZBTB20, TSR1, METAP2, TDP1, GLIPR2, SELENBP1, CNBP, PIGP, SUMO1, RPS10, FAU, BSG, RPL13, TOMM7, PLRG1, NDUFAF6, HSP90AA1, UQCRQ, EEF1G, RPL38, KIF5B, RPL10, RPS12, ATP5MC2, WFDC2, DAP, TAF15, CPAMD8, LIG4, DDX3X, RPS23, TCP1, CALM1, DDX5, ATP5F1A, COPZ1, DNAJA1, DHFR, SERPINI1, MICOS10, GLRX2, CEBPD, ACTG1, PRDX5, MPC2, RPS15A, FASN, MELTF, EEF2, AGRN, CSDE1, CFL2, RPL26L1, PYGM, KIF2A, MBD6, CHSY1, GSTT2B, PCBD2, LOC102724652, PCBP3, SPECC1L, GAPDH, CRIP1, CYP3A4, PSMD8, CCT5, MVD, OTX2, SOD1, RNF7, ATP5F1E
Column: aba9869_Table_S5.xlsx-G2-Unnamed_7
Caption: aba9869_Table_S5.xlsx

Genes (121): AJM1, RAPSN, ACIN1, GNG13, GPX4, MAF1, PTK2, OSBPL8, GABRB1, RHOA, NR1H3, KCND3, MOB4, FBXL16, TIA1, ARHGAP35, YWHAZ, ADCY8, CACNB2, H3-3B, PALS1, FAM151B, UBALD2, CRIM1, AFF3, PLCB3, HTR4, FKBP1B, RER1, SLC16A12, BSG, CLASP1, TMEM35A, SYT12, PRPF40A, RASGRF1, EIF3C, DDR2, SLC6A1, SLC1A2, SHOC2, GDAP2, CACNA1C, SLC5A7, ADAM10, RIMS2, PRP4K, MCRIP2, OBSCN, KCNH7, INPP1, RGS7, RAC1, DAB2IP, LMO1, SV2B, PPP2R3A, MEX3A, NPL, CADPS, DUOXA1, NPC1, PCBP3, ITPR1, DRD1, PRKACA, PTN, PPARG, FAM120A, ATP2B3, CDKL4, CAMK2D, LCOR, FRAT2, TMEM38A, TIAM2, CBL, GPCPD1, ANK2, GRK3, GUCY2F, FARP1, NGB, REEP5, SMPDL3B, GARNL3, FCHSD2, SLK, NBEA, PRKAR2A, DNAJC4, MXI1, IRF2BP2, PRKCB, PPP1CB, FAM135A, NCOA2, BTG2, HSPA8, PPP3R1, PLD6, CALM1, TMEM86A, CACNG5, PDE4D, SVEP1, FLOT1, GPR158, ATP2A1, ZNF177, SLC22A5, CELF4, CSNK1G3, SBK1, FAXC, SPOP, ZNF362, MEF2C, DLG5, DPP10, SYT9
Column: aba9869_Table_S4.xlsx-lKC_A-Unnamed_7
Caption: aba9869_Table_S4.xlsx

Genes (131): AFF3, EGR3, NBEA, FAM151B, ARHGAP35, SV2B, FCHSD2, DMRT3, PRPF40A, CADPS, SHOC2, GPR158, RGS7, CBL, SMPDL3B, SNRNP70, DUSP7, PALS1, RASGRF1, HTR4, ADCY8, NEURL2, ATP2A1, SLC1A2, PDE4D, GABRB1, H3-3B, PCBP3, NPC1, SLK, DLG5, FAM107B, DRD1, CIDEB, ATP2B3, ACIN1, YWHAE, MOB4, RAC1, TIAM2, GUCY1B1, RERG, CRIM1, PLD6, GUCY1A2, SLC22A5, CALM1, DENND5A, SLC25A36, TIA1, KCND3, IPCEF1, FARP1, FLOT1, SLC16A12, GPX4, PTPN9, GDAP2, SYNCRIP, MCRIP2, FBXL16, CHKB, MARK2, LCOR, CELF4, NRXN3, TNIK, MAF1, AJM1, SBK1, CKB, FYN, PLCB3, SYT9, GRK3, OSBPL8, BAIAP3, NPL, GPCPD1, PPP1CB, BTG2, PTN, EIF5, PPARG, CDKL4, CACNB2, GNG13, DPP10, PRKAR2A, PRKACA, BAHD1, PHACTR1, DAGLA, TACR3, PDE7A, GUCY2F, TMBIM6, SLC5A7, GARNL3, TET2, CSNK1G3, TMEM35A, SRGAP1, RHOA, KCNH7, CAMK2D, PPME1, ITPR1, DUOXA1, MEF2C, DAB2IP, ANK2, RCN2, THAP9, SLC2A1, MSI2, CDK5R1, PTK2, RIMS2, ZNF177, SEMA6D, PPP2R3A, CACNG5, FAM135A, INPP1, GSK3B, FKBP1B, TENM3, PRKCB, NGB, CACNA1C
Column: aba9869_Table_S4.xlsx-lKC_B-Unnamed_7
Caption: aba9869_Table_S4.xlsx

Genes (131): SLC22A5, HTR4, PTPN9, MOB4, STMN4, CPLX1, RASGRF1, PTN, DAB2IP, H3-3B, SLC12A6, PPP1CB, CBL, BAG6, NR1H3, NGB, TMBIM6, PPARG, POSTN, FKBP1B, FAM151B, CIDEB, DMRT3, INPP1, DLG1, RTN4, DUSP7, SYT9, FRAT2, TRAK1, RERG, PCBP3, PDE7A, DUSP22, CACNG5, GABRB1, RAC1, ZNF177, PDE2A, RIMS2, SVEP1, SHOC2, PHACTR1, DPP10, PRKCB, TENM3, CACNA1C, YWHAE, ADCY8, CAMKK2, CSNK1G3, UBALD2, OTOP3, TMEM35A, ATP2B3, ITPR1, RRP7A, DPEP1, AGPAT1, LDLR, SYNGR2, NPC1, GNG13, FCHSD2, SLC5A7, TIAM2, EIF3C, DLG5, RER1, VAMP2, KCNH7, SYNCRIP, TOB2, SLC25A12, NRXN3, ALDOA, GUCY2F, KCND3, GSK3B, PPM1A, OSBPL8, ZNF362, FLOT1, HPSE, PRRC2A, GRK3, EEF1A2, IGSF9, AMPD2, GPR158, AJM1, LCOR, EGR3, LIG4, NUAK1, MXI1, IPCEF1, TIA1, NBEA, BAHD1, NEURL2, SLC2A1, PPP2R3A, FBXO33, CRISP2, KIAA1217, TNIK, SLIT3, RAPSN, BAIAP3, NPL, SLC16A12, ZUP1, CDK5R1, SLC18A3, ADAM10, CLTA, MCRIP2, SCOC, DUOXA1, PRPF40A, CRIM1, GLRA1, KCNIP2, TMEM42, PLCB3, MEF2C, PDE4D, SCHIP1, PRKACA, CCDC51
Column: aba9869_Table_S4.xlsx-lKC_C-Unnamed_7
Caption: aba9869_Table_S4.xlsx

Genes (97): EIF4A2, RPL28, POLR2H, SLC25A6, RPL14, IGSF9, NPL, TPT1, RPS6, RPS16, EIF3E, ADCY8, RPL37A, RPLP2, CDKL4, NDUFS7, RPS27A, BZW2, AKR1B10, RPL6, RPL13A, RPS19, UBC, ANPEP, RPL18, RPS3A, SLC16A12, RPL35A, FUT2, APOD, NFS1, RPL36AL, RPL10, RPSA, RPS13, RACK1, RPL21, ISCU, RPL31, HSP90AA1, YBX1, RPP21, RPS10, RPS21, CNBP, CHI3L2, RPL7A, RPLP0, RPL23, TUBA3D, PPP1R10, LOC400499, RPS5, RPS17, RPS4X, ENDOU, UBA52, RPLP1, MELTF, ADK, RPL39, RPS15, RPL26L1, AGRN, RPS14, CHMP7, SDHB, RPL9, RPS26, RPL18A, EEF1A1, RPL37, STOM, LIG1, TIMM10, DHFR, PTPRD, RPS11, RPS27L, DNAJB4, RPL17-C18orf32, CD63, RPS9, RPS3, RPL10A, GLUL, RPL32, RPL36, RPL12, PRDX6, RPL34, HPGDS, SEMA6D, SETMAR, SLC50A1, ANP32A, SLC5A7
Column: aba9869_Table_S4.xlsx-KC_A-Unnamed_7
Caption: aba9869_Table_S4.xlsx

Genes (86): MSI2, NPM1, RPL17-C18orf32, RPL13, NKAPD1, STXBP5, JARID2, SMC6, FKBP1B, CD22, PRKAR2A, SRSF7, CIRSR, EID3, UNC13A, TPT1, SPEN, YBX1, RPL7A, RBM4, ASCC1, RPL14, DYNLT2B, RASGRF1, PPP1CB, HSP90AA1, ENPP4, INPP5E, RPS14, SPOP, RPL36, ARGLU1, SLC25A6, SCOC, SLC1A2, DRD1, GARNL3, GOLGA1, RNASEH1, EIF2S2, RPS16, CTBP2, GRIN2B, SCAI, BZW2, TOB2, PRKCB, PCBP3, MYH10, RPL10, ARFGAP1, ZNF609, RPL36AL, SLC5A7, H3-3B, PRPF40A, CUL3, CCDC124, DNAJB4, METAP2, ADCY8, PGAM2, SMCO4, AFDN, SEMA6D, NAV3, FUT2, PUM2, RPL13A, MRPL52, RPS11, CBX5, SESN1, CREBL2, RPS4X, MKNK1, SH2D5, RPS3A, TOP1, SRSF4, HMGB1, RPS5, ARL4C, MANBAL, TAF3, LPGAT1
Column: aba9869_Table_S4.xlsx-KC_B-Unnamed_7
Caption: aba9869_Table_S4.xlsx

Genes (150): REXO2, NID1, CLCC1, PRDX1, TASP1, CDS2, NECAP1, NDRG3, SFMBT1, MTPN, TMEM53, RBFOX2, RINT1, DMAC2, CACNA1G, PMM2, FTSJ1, PCMT1, UCP2, RNPS1, SRP14, LSM2, NOC2L, TECPR2, GLOD4, CSTF2, POLB, AREL1, TSLIG1, CAAP1, MRPL38, WASHC3, PEX19, MSI2, VAT1L, MAX, METTL4, FA2H, CSMD3, NSMCE3, RAB1A, ZNF362, SLC38A11, ZMPSTE24, ITFG1, TRIM3, ELP4, TBCB, SUPT4H1, CIB1, NPDC1, NT5C3B, C8orf33, FUT2, AGTRAP, SOD2, ARL2, TMTC3, TUBA1A, GPI, PDCD2, PFDN2, RUNX3, CA10, APRT, OSBPL1A, KRTCAP2, ZNF609, ADCY3, PMP2, TMEM167A, GPX4, PCBD2, PTBP2, RNF8, RFT1, MDP1, SMYD4, SYT6, PCGF3, WFS1, SNX24, MALT1, THAP9, ACADS, EXOC4, YPEL5, EIF3I, GAA, PECAM1, TXNDC15, ARL6IP6, PUS10, TCN1, TUBA3D, PPP1R7, TRIP13, TAFA1, VMA22, MKNK1, SEMA6D, ZNF316, HES4, PICK1, ALX1, CACFD1, SNTG1, PRPF18, COA7, DPP3, TRMT10C, SLC25A40, MRPS11, BIRC5, CEP104, C14orf119, XBP1, UQCC1, CCDC198, CYB5D2, TH, TMEM234, RGN, SSBP1, SLC18A2, PPP1R2, MYH1, TMEM62, PXDN, FAM3B, PAM, VARS1, NAXD, PTS, KIF3B, WRAP73, PTPRN2, LRRC28, HPGDS, MRPL15, BEND5, NDUFB8, NUDT19, HARBI1, F8A1, FLI1, GRIN2B, TREX2, SH3BGRL, MRPS18A
Column: aba9869_Table_S4.xlsx-Dopaminergic_neurons-Unnamed_7
Caption: aba9869_Table_S4.xlsx

Genes (220): ADD1, TMEM164, NDUFB3, PSME3, UQCRH, PRSS16, RGS7, GRB14, BUD23, COX5B, SOD2, BCAP31, TRMT10C, PAM16, COQ3, SERHL2, TUT1, GABBR1, ACADS, THAP12, KCNIP2, LAMP1, FA2H, ELP4, ATP5MG, SH3BGRL, CIB1, OSBPL1A, TECPR2, TMEM234, TXN2, DSCAM, PLPP6, F12, PRUNE1, ZNF362, TRIM3, TUBGCP5, PTS, EMC7, RWDD1, BIN3, WASHC3, CEBPD, TREX2, PPA1, SEC62, NDUFB5, IMMP1L, AK1, TMEM167A, BOLA3, OMA1, CYB5R2, H2AX, SUGP1, SPTLC1, SLC38A11, HROB, NCAPH, PCYT1B, CACFD1, HARBI1, UCP2, UQCR11, COX20, RNASEK, HPGDS, SLC50A1, CHMP1B, PYCR1, RINT1, MRPS7, NUFIP1, NME6, GRHPR, MDP1, LRRC28, PPP1R2, PPP1R16A, GHITM, SIRT4, ARV1, CFDP1, MTMR10, MIMS1, PECAM1, KANSL1, MRPS16, SUB1, HECA, FLAD1, GRIN2B, VARS1, ARL6IP6, TBX1, ELAVL4, ARL4C, NECAP1, CDS2, CWC27, SIRT2, GLOD4, ARL6IP1, LAMTOR1, UQCRB, TUBB2B, APOOL, NOP53, IWS1, CAAP1, PES1, SSBP1, UQCRQ, NSF, SERF1A, LYPD5, THAP9, RCHY1, ARL2, NDUFAF6, TAFA1, FAAH2, SMYD4, CKAP5, PSMG1, GMNN, PPP1R7, CBR1, RBM8A, SMC1A, KAT6B, VAT1L, TIMM23, PCMT1, CA10, HMBS, PTBP2, B4GAT1, KIF3B, SLC35A1, COPS9, DPCD, AP2S1, FTHL17, CKB, TXNDC15, KRTCAP2, CSMD3, DIPK2A, TCN1, CHP1, PBX1, MRGBP, SBDS, ATP6AP2, PAM, ATP6V1B2, STOM, GSTO1, GRPEL1, ATP6V1C1, MEA1, STX6, PLEKHJ1, UBC, AREL1, C14orf119, LSM7, ATP5PO, PMP2, MRPS33, PPP4R4, SUGT1, NKAP, LSM2, CAMTA1, DTNBP1, PGAP3, SETDB1, CYB5D2, RUFY2, TM2D1, CREG1, FAM3B, PRPF18, ENO1, ADRB2, MTPN, NDUFB7, MSI2, SNRNP35, GAA, NKIRAS2, PPP1R11, PIGK, ATP6V1A, GPR155, PAFAH1B1, MICU1, EXOC4, TMEM165, RNF121, PGAP2, ATP5ME, GTF2H2, CHMP2A, TMX1, SAT2, TUBA3D, TUBA1A, FBXL12, SNAP25, TMX2, SRP14, POLR2L, MAP1B, GDPGP1, POLB, SUPT4H1
Column: aba9869_Table_S4.xlsx-N0-Unnamed_7
Caption: aba9869_Table_S4.xlsx

Genes (368): AGPAT1, SERPINI1, ATP6V0B, TUSC3, TMEM53, NDUFA10, DERL1, FLVCR2, C14orf119, ELAVL4, TBC1D14, TMEM161B, CTSD, TXN2, PYCR1, GRB14, ATP6AP1, GRIN2B, UGT2B10, SPCS2, ZRANB2, SLC50A1, CHID1, ARHGAP20, RHBDD1, TOMM22, STON2, HSPA5, KLHL17, SSR3, MEF2C, DSCAM, ATP2C1, TXNDC5, TTN, NRXN3, ERC2, KCNIP2, WDR83OS, SYT1, LPGAT1, MRPL10, TREH, RAB32, TMA7, NDUFB11, SCYL2, NDUFB5, HARBI1, CHAT, RFC1, ABCA3, ARPC3, CREG1, GPR155, FTH1, SYNGR2, FRK, LMO1, EMC8, MSI2, RPL13, FUCA2, UQCC1, MICU1, SDF2, MFSD12, RPS28, SLC17A9, TMEM214, ATP6V1B2, ZNF177, MAPK10, ORC4, DCTD, SPCS1, ADD1, CEP78, STIP1, SEC11C, SLC41A1, TMED9, CIB1, CUTA, ATP5F1A, SNAP25, FAU, PPIB, MBTPS2, ATP6V0E2, FOXP4, CILK1, OGFOD3, ANXA7, PDIA3, NKIRAS2, JAGN1, EMC10, CNPY2, PGAP2, ACP7, COMMD2, EMC7, GLRA1, RPS29, PLA2G15, CERS6, CYC1, DGAT1, NETO2, NALCN, ATP6V1G2, TBX1, KIF5B, SCG5, XRCC6, FHL2, TMEM50A, ANXA11, SYT11, B4GALT1, UBXN4, SLC30A7, POMP, HDLBP, RNF13, ABCA5, DPM3, AGA, TSPO, ABHD12, SEC61G, STK38, PTS, CRISP2, PXK, TM2D1, USP3, C17orf78, PUDP, CYB5R2, LPCAT1, MCC, SNTG1, DNAJB12, ABHD3, MRPS23, ACVR2B, KCNK9, CYCS, SCAMP1, ATP1B1, PIGK, DYNLT1, SLC18A3, MDP1, MFSD6, CACFD1, AGTRAP, LDLR, PSAP, ZMPSTE24, RET, REST, GRB2, RPL7, PPCS, SELENOT, SOD2, STMN4, TMEM184C, STAT5B, CANX, PCOLCE2, MLEC, LPIN2, NSF, ATP6V0D1, KIF1A, YIPF1, SYS1, GSTCD, SLC35G1, VKORC1L1, TMEM63B, WDR47, AGPAT3, TMX1, PET100, SERHL2, CIDEB, SGCZ, STT3A, HPSE, ACSS2, MGAT2, PPA1, LAMP1, CHST11, FSTL5, SYT4, RABAC1, SLC5A7, TCN1, ATP6V1A, HSPA8, EXD2, RNF113A, SUCO, NMRK1, PMPCB, DUOXA1, PMM2, PRSS16, TMEM208, LPCAT3, MANF, GADD45A, MADD, HSP90B1, SULF1, PLA2G12A, KCP, TUBB2B, TTC17, TMEM9, VMA21, SSR1, PGF, FAAH2, TIMM23, UNC13B, BLMH, EIF3K, MRPS18C, NDUFA13, SPTLC1, ARL4C, B3GAT2, ACADS, ERP29, HSPG2, SLC8A1, GPM6B, SYAP1, DYNLT2B, DDR2, FAM234B, HERC2, TP53I13, IRAK4, XBP1, OAZ1, ZFAND6, TMX2, ITM2C, CBR1, ADCY3, VDAC2, CNTN3, CTSL, APLP2, TOR1B, SAT2, TMEM65, PLD3, EMC3, OXR1, NTM, BCAP31, ERGIC2, OSBPL1A, RNASEK, ATP6V1C1, PLPP4, UBXN6, SUGP1, BSG, IGF2R, ADAMTSL3, SRGAP1, KIF13A, SSR4, SCN2A, CTSV, UNC119B, ATP6V0A1, TECR, REEP5, RPN2, CSMD1, CPVL, SMYD4, PGM2, NDUFA1, QPCT, PLEKHA5, OBSCN, PLIN2, NRG2, MPDU1, ALG5, POC1A, PPP6C, ERAP1, TMEM230, ATP6AP2, EEF1AKMT1, GPR107, CCZ1B, DAD1, RBMS1, NCLN, SSR2, SEMA6D, SYDE2, MAEL, MYH1, COA7, PAQR4, CCNQ, DBI, GMPR, WFS1, TMTC3, GAS2, DPH5, GPAT3, NGDN, MPDZ, WRAP73, FAT1, RBFOX2, TMEM258, HNRNPK, LGALS12, DBR1, DNAJB11, TMEM14C, SMPDL3B, TMBIM4, ATP6V1F, SLC35A3, SLC35B2, ACHE, PLPP6, PLCB4, KIF2A, SLC66A3, CPLX1, TMEM130, CADM2, PDE8A, MMGT1, ELF2, FTHL17, RPUSD2, ATP6V0C, TOMM20, SPOCK2, CHRNA3, ALK, PLXNA4, FBXL12, TMEM60, SLC25A35, TECPR2, HSDL1
Column: aba9869_Table_S4.xlsx-N1-Unnamed_7
Caption: aba9869_Table_S4.xlsx

Genes (293): ACSL4, BPNT2, ARL6IP1, UCP2, ATP1B1, SCN2A, TMEM200A, C14orf119, DGKD, MFSD12, EIF4G2, CALM2, DLGAP1, TSPAN31, PRSS16, CIDEB, CASK, NAV2, RPS21, CMTM4, UBXN6, MRPS11, ANK2, TMA7, ATP6V0E2, ATP6AP2, PDE4D, ME3, STARD13, SCO1, STK26, UQCC5, FAM110B, TMEM147, PLEKHH2, CACNA1C, C1GALT1, SPCS2, GLA, ZNF609, TTN, NTM, LZIC, LSAMP, GNAO1, PXMP2, SHF, RPUSD2, FAXC, SCG5, YKT6, EMC7, ADCY3, PLPP4, DNAL4, KCNIP2, DLG1, UTY, MAP1B, YPEL1, GSTO1, SPON2, CADM2, GLDN, CAPN15, DAD1, TMTC3, IDI1, RAB27A, TMEM230, EEF1A2, APLP2, DUSP7, STK38, ATP6V0C, ALDOA, TMED6, SRGAP1, TSPAN11, GATA3, TMEM86A, GEM, POPDC1, DOC2B, ABHD12, SMIM21, ZDHHC23, TMX1, DAGLA, ALDH5A1, FLI1, OXR1, ARHGEF17, POSTN, PSPH, RPN2, NID1, BSG, ATP5F1D, CNDP2, DMD, ERP29, GAPDH, HPGDS, FUT2, NECAP1, PKN1, NPHS1, MTPN, ACTR1A, TP53INP2, REEP1, SLC50A1, FTHL17, HPCAL1, SESN1, CTSL, SLC35A1, SEC61B, ANKRD33B, UQCC6, SSR3, MYLIP, PTPRR, RPL13, RNF144A, ATP1A3, AMPD2, STX1A, NGB, PTPRN2, SSR1, ERLIN1, TCP11L1, PGAP2, MSRB3, CENPI, FKBP5, SYT9, OSBPL1A, KIF1A, BPHL, PPP1CB, GDI2, FAU, CCNQ, COA7, PRKAG2, MED31, PATL2, NSF, CPM, TP53BP2, ARHGEF2, WIPI2, GPI, NDST2, LEPROTL1, KCNC2, RSPH3, ZNF182, SNTG1, SLC35F6, POLR1D, TMTC1, PKM, GPCPD1, DGKQ, SRSF2, SPTBN1, PLD3, B3GAT2, OSBPL8, LIPT1, SERBP1, PAQR4, CACNA2D3, PTBP2, PLPP6, NCS1, GRINA, CANX, RPL30, GRIN2B, PCBD2, TRIM71, PALS1, CRISP2, TENM3, SBSPON, ANXA11, SPTAN1, SCD, PSENEN, TUBA3D, NPLOC4, UNC13A, ATP6V1G2, HDAC4, CHRM3, NDRG3, VAMP2, OTOP3, RUNDC1, TRMT9B, ANKRD39, PTPRD, DYNC1H1, MAP7D2, DNM1, IQSEC1, SH3KBP1, SYAP1, SYNE1, OGT, ROGDI, HMGB1, IRAK4, RIPK1, PNPLA2, RPL38, DSCAML1, RB1CC1, UNC119B, RFC1, ATP6V1C1, CD82, CELSR1, BOLL, PLEKHM2, SLC17A5, GLRA3, ADD1, CPLX1, TUT1, SLC38A11, BAIAP3, PLCB3, DDR2, ITPKA, SLC30A7, PDIA3, KLK2, PHKG1, CYCS, TMEM63B, PAM, KATNIP, NDUFB9, CALU, PLA2G3, OBSCN, FA2H, CBX8, CNPY2, SH2D5, EIF5, SOX2, RORA, ACTN1, HPSE, OGFOD3, TSTD3P, GDAP2, ZMPSTE24, TMEM208, TOR1B, NDUFB2, STXBP5, SYDE2, PAFAH1B1, KIF2A, DNAJC12, CILK1, HARBI1, CSRNP2, TMEM184B, FBN1, CDS2, MPC1, GOLM1, PCSK2, ATP6V0B, DMAC1, STOM, ERP44, ENOPH1, CACFD1, LCOR, NCKAP5, EIF5A, COPE, PWWP2B
Column: aba9869_Table_S4.xlsx-N2-Unnamed_7
Caption: aba9869_Table_S4.xlsx

Genes (592): OGFOD3, UBE2G1, IFT20, IL13RA2, HSCB, DCTD, LAMTOR5, HIGD2A, DYNLT2B, RNASEK, MAPRE3, GSTO1, LIN7B, HPGD, BRD3OS, BOLA3, CHCHD3, POLR3GL, CEBPD, H2AX, FNTA, MRPL28, NDUFS5, MRPL58, PEBP1, TRMT44, FARSA, GMPR, ALDOA, COX20, ROBO1, NDUFB5, SLC6A15, RPL35, ABCC1, ATP1B1, NARS1, ATF4, HSPE1, PTGES3, GPX4, NDUFA9, MRPS33, MRPL20, SRSF2, ELP4, BCL11A, MANF, ATP9B, TCP1, ATP5PO, PSMD9, TIPIN, PRKCSH, MRPS21, TMA7, NDUFB8, ATP5F1E, PYGM, MRPS18C, DTNBP1, NDUFAB1, SLC25A26, NAPG, IPPK, NDUFS8, PELO, TSNAX, SOD2, MRPS7, PXK, AIFM3, MRPL45, KIF3B, SLC17A9, GLS, B3GAT2, SSBP1, PAFAH1B1, COQ3, SLC20A2, UQCRFS1, STX6, RPS11, PCBD2, OSBPL1A, CNDP2, SPR, ATP5F1D, SAT2, FKRP, FXN, PPIL3, CBR1, VMA22, ATP5IF1, STRN3, CHP1, PPP1R16A, PDHA1, PGGT1B, SGPL1, USPL1, TRAPPC3, TSN, POSTN, PRDX5, PRDX1, RPL38, MPC1, STMN4, SDR39U1, SYT11, SUCLA2, EEF1AKMT1, GH2, TUBA3D, UQCC4, USP3, UBE2D3, COMMD10, TKFC, MRPL34, SLC38A11, CEP78, UBE2QL1, ACO2, MPPE1, TRMT10C, MRPL46, CYC1, C1QBP, APC, DIMT1, LAMTOR1, KLHL20, NAA10, SAP18, MED7, CRCP, SEC11C, GAPDH, SMDT1, MRPS24, COPS9, LIPE, RAMAC, PRSS16, TCN1, MRPL13, EIF5, C1D, FARS2, SFXN2, NDUFS4, SPCS1, SMIM14, NDUFA10, MDP1, UBL5, GTPBP2, PET100, FAAH2, RPS8, UQCR11, HPGDS, POLR2K, PLPP6, TPI1, UFC1, MRPL14, BBLN, MRPL33, FIBP, PFDN1, LSM6, MRPL23, TFB1M, FYRD1, SLC30A9, ADK, GPN2, GLRX5, VDAC2, IDH3G, UQCR10, NDUFB3, ACLY, TBX1, MLEC, MTRES1, RAB6B, CZIB, CIAO3, LSM8, ATP6V1G2, RPA3, CAPRIN1, SRSF7, RPUSD4, LYRM4, PMPCA, FMN2, GMNN, MRPL57, RBM34, HSDL1, MDN1, SH3BGRL, BORCS8, FAM162B, SNIP1, HMGB1, IDH3A, ENO1, DERL2, TM2D1, WDR74, CISD2, VTI1B, NUDT14, CWC27, CHMP3, MRPS14, UBE2C, PMP2, CYB5B, ATP5F1A, CADM4, ATP5MG, MAP4K3, FKTN, RWDD1, ACSS2, CERS6, MRPL55, CUTA, NECAP1, JAGN1, LGALS12, RPSA, FTHL17, PTS, DDX39B, FASTKD5, SERF1A, SNRPD2, TMEM11, EFCAB10, PEX19, EIF3J, QPCT, CHMP1B, TBC1D7, RPS2, PRDX3, NGDN, ARHGAP39, GLO1, HTRA2, ACTMAP, RUFY2, APEX1, SPTBN1, CEBPG, NDUFB7, ADISSP, NAXD, NDUFA1, DCTN2, FASN, ODC1, ENY2, NDUFA5, DIPK1C, MCTS1, ATP6V1A, NOP10, GGCT, ECHS1, HARBI1, ATP6V1B2, NDUFA12, SLC35A1, MRPL12, INO80C, MAP3K7, PPCDC, KGD4, CHCHD1, COX6C, PMPCB, MRPL10, NDUFV3, BLOC1S1, LAMP1, PPP2R5D, TIMM9, STEEP1, HDHD3, GNB5, SUGT1, PIGA, ATP5MF, ATP6V1F, SMNDC1, PGK1, SNRPF, MICOS13, MALT1, RPL27A, SETMAR, CACYBP, EIF4H, THAP12, MDH2, CRYAB, CACFD1, TUBA1A, CREG1, MRPL1, ANXA11, SDHB, MSRA, SLC22A3, PYCR1, NDUFA7, DCXR, AP2S1, EIF2B5, ATP5MC2, ZCCHC7, SPTAN1, HSPD1, MANBAL, HDLBP, BLOC1S2, EIF4E, COPS2, UQCRB, WASHC3, WDR37, ATP5PF, INAFM2, COX16, UQCRH, NEDD8, ARL4C, PHB1, THOP1, MRPL48, PNKP, MRPL32, PRPF18, EIF3G, CKB, ETFA, THAP4, CHCHD2, GRPEL1, THAP3, CS, DLD, TACC1, TAGLN2, RBM8A, EXOC4, SIRT2, RPS27L, B3GNT5, SLC66A3, TUFM, SPTLC2, COA7, DHX38, CKAP5, SNRPD3, FTH1, MRPS5, DNAJA1, UBE2I, DMAC2, NDUFB11, MICU1, AK1, KRAS, MAIP1, FAU, TBCB, SH3BP5L, PCMT1, PCYT1B, NDUFA6, MRPS18A, TAF10, NPLOC4, UCHL3, NDUFS2, ATP5ME, HSPA9, RTRAF, CHM, EIF5A, HMCN1, COX17, CHST11, APOOL, TOMM22, ARMH3, FXYD3, RPS18, COX5B, UQCRQ, NSF, PIH1D1, LYPLAL1, ATP6V1C1, RNF181, SLC50A1, PGAM2, COX5A, COX4I1, CYCS, MACROD2, SNRNP35, NDUFB6, MRRF, PNPO, NDUFS6, SUCLG1, NMD3, NDUFA2, NMRK1, KIF5B, NUDT19, NDUFAF4, CUEDC1, PSMA2, SNAP25, PPP1R11, ACTG1, PPA1, ACYP1, ECI2, DCTN5, TUBB2B, MRPL22, SDHC, ARL6IP1, GPR155, SERPINI1, PDXK, TRAP1, EIF2S1, NAA50, FA2H, TSLIG1, TXN2, AREL1, PDCL, MRPL24, PBDC1, PFDN2, PPCS, GALM, CPAMD8, TMEM230, POMP, CHMP2A, MICU3, UFM1, ANKRD17, SRP14, ABHD3, BUD23, FKBP5, THUMPD1, ADD1, PFKM, RNF7, WDR44, PFDN6, FGF18, CDCA7L, PCYT2, OAZ1, MMAB, RPS28, DAP3, SRP9, TEKT1, RPL11, NOP53, EIF1AX, PIEZO2, DCTN6, NUBPL, SBF2, PGAP3, AAGAB, HSPA4L, PARPBP, DYNLT1, RHEB, CIB1, BPHL, URI1, MRPL27, MED6, RPL18A, TOMM7, PIGM, RAB14, RPS29, PSMA1, TSPAN31, MED18, UQCRC1, NKIRAS2, HERC2, TMEM64, PTPRN2, MRPS16, ADRB2, PAM16, POLR2L, ATP5F1B, MINPP1, UQCRC2, THAP9, MBTPS2, MOB2, TMEM14C, SKP1, PITPNB, DPCD, HPSE, ALG2, TRIM71, POLR2F, MRPL18, TSPO, NDUFB2, SCRT1, ATAD1, TXN, GRIN1, SERHL2, RPS5, PGAP2, FBXL12, SDHA, MRPL15, C9orf78, MEA1, IGF2BP1, ARL2, COPS7B, PHKG1, HMBS, PSME3, PAOX, NDUFB9, NALCN, C1GALT1, ME3, ZNF133, MRTO4, INPP5F, ARL6IP6, LIAS, ALPL, MTPN, NCK1, TIMCC, RPLP0, YPEL5, C2orf69, SLC25A22, PLRG1, PRSS3, YJU2, UBE2V2, UNC119B, PPP1R2, NDUFC2, ELOVL6, PHB2, MICOS10, BRK1, VARS1, PSMC1
Column: aba9869_Table_S4.xlsx-N3-Unnamed_7
Caption: aba9869_Table_S4.xlsx

Genes (284): OSBPL1A, RPL8, SLC35F6, IQSEC1, ATP6V0D1, STK26, DAG1, TMEM230, SELENOT, CNIH4, RORA, ATF4, CNDP2, PALS1, CDS2, MAP1B, TOMM20, GATA3, TRMT9B, SRGAP1, HPSE, PKN1, SPCS2, PAM, CNPY2, UNC119B, PLA2G3, IGFALS, WFS1, B3GAT2, UCP2, GPI, CAMKMT, PMM2, PGAP2, DGCR2, EIF3K, NCKAP5, CACNA2D3, PCSK2, DMAC1, KCP, PCYT1B, BPHL, TMEM147, VAMP2, CD82, KIF2A, ACTN1, BEND5, CRISP2, LZIC, PSENEN, LDLRAP1, TPM1, SEC11C, PLCB3, KATNIP, HPGDS, SBK1, SSR3, TMX1, TMEM170A, PBX1, ATP2C1, RAB14, MAP7D2, PSME3, UBL3, YPEL1, FTHL17, CHRM3, FLI1, RPL13, ACP7, QDPR, YKT6, PPP1R7, SYAP1, NECAP1, DGKD, ERP29, TMEM63B, PLCB4, PFN4, ANXA11, TMEM208, SPTBN1, SEC61B, SLC50A1, PTPRN2, MTPN, UBE2W, ADAMTS16, GLS, LAMTOR2, FTH1, TCF12, ZNF182, MANF, FAU, GLA, UNC13A, CADPS, PKM, STX6, CSRNP2, TMEM234, H2AX, IDI1, CEP20, MSH4, ISCA1, SRP14, SCG5, AQP4, HARBI1, PTPRB, CCNQ, TIMM17B, MEIS2, MSTO1, CPLX1, STARD13, UTY, AGTRAP, PLPP1, ATP5F1D, CTSL, NID1, SURF4, ACTG1, CAPN15, TMA7, BZW2, CALM2, SOX2, OXR1, GSTO1, POSTN, TAF10, VPS37B, EEF1E1, EIF5, SYNE1, ATP6V1C1, RPUSD2, FA2H, FBN1, MYLIP, WIPI2, RUNDC1, SDF2, ATP6AP2, SCO1, UBTD2, SNRNP40, UBXN6, PLPP6, RXRG, MKNK1, PRDX5, CERS6, DAD1, HYOU1, PLPP4, SYT12, HSPG2, ARHGEF17, TSPAN31, ARL6IP1, SYT9, TP53BP2, ATP6V0C, PLEKHM2, SUPT4H1, CHID1, SSR4, HDC, STMN4, DGKQ, PXMP2, EIF4E2, EMC7, SH2D5, GLDN, EIF3I, SMIM21, CELSR1, COA7, TMTC3, AMPD2, DMD, CRBN, CANX, NCS1, NKIRAS2, GRIN2B, ERLIN1, OSBPL8, NADK, SLC2A1, SLC6A15, FUT2, FAM110B, ARL4C, HDLBP, PRSS16, ATP6V1G2, STON2, MSRB3, PDE4D, TMEM200A, CSPG4, PCBD2, CAPZB, ARRB1, ANK2, CPM, ZNF362, HLCS, UNC5C, GDI2, PPM1E, ATP6V0B, VAMP7, SLC45A2, PRIM1, SMAP1, ANKRD39, TMEM86A, ALDOA, TUBA3D, NASP, NSMCE3, GUCY2F, ADD1, ENOPH1, CUX1, APLP2, AP2S1, STOM, KIF1A, MLF2, GPCPD1, DLG1, CYB5D2, GLRA3, FAXC, SFXN1, TSTD3P, TM9SF2, SH3KBP1, ACSL4, SESN1, TMEM60, RABL6, ZMPSTE24, PLEKHH2, DNAJC12, SLC30A7, GOLT1B, BANF1, BOLL, DBR1, PPIL3, ITPKA, MED18, CADM2, SLC3A1, F8A1, CTSV, NTM, HDIP1, CBR1, SAMTOR, ABHD12, PPT1, TMEM62, MACF1, NBN, DDR2, ZMAT2, UBE2V2
Column: aba9869_Table_S4.xlsx-N4-Unnamed_7
Caption: aba9869_Table_S4.xlsx

Genes (190): MOB4, JOSD2, PTK2, FCHSD2, PDE4D, FAM151B, ATP2A1, CALM1, THAP9, YWHAZ, MCRIP2, FAM120A, CDK5R1, RAC1, DRD1, SGTA, GARNL3, SMPDL3B, KCND3, DUOXA1, MAF1, RASGRF1, GLRX2, FAM107B, FRAT2, BAHD1, TET2, GPR158, CSNK1G3, SYNCRIP, RAB3C, CACNB2, CIDEB, SEMA6D, PDE7A, RHOA, SRGAP1, SYT9, CELF4, ADCY8, HTR4, ZBTB17, PRRC2A, PTPN9, MARK2, MXI1, MICAL3, EGR3, VPS18, RGS7, GPX4, VAMP2, GUCY1B1, BTG2, RBM14, ZNF177, SYT1, NPC1, EEF1A2, GLRA1, RRP7A, NBEA, PUM2, PRKCB, SHOC2, SLC1A2, CBL, FLOT1, PPP1CB, CACNA1C, CADPS, RERG, ZNF300, BAIAP3, EEF1B2, ZNF287, DUSP7, FKBP1B, TARDBP, PPP3R1, DAZAP1, PLD6, PTN, DNAL4, CHD3, SMC6, PCBP3, SLC2A1, GUCY2F, TENM3, TNIK, LIG4, MPP7, GABRB1, PPP2R3A, SYNGR2, CAMK2D, SRRM2, FAM13A, TIA1, NEURL2, HPSE, DMRT3, FBXL16, PALS1, MARCHF1, TIAM2, DAGLA, ITPR1, CACNG5, GRK3, FARP1, PHACTR1, DPP10, GNG13, GSK3B, AFF3, SBK1, KCNH7, MYH10, CRIM1, FLCN, PRKACA, NPL, SLC30A7, KTN1, H3-3B, TMEM230, UBALD2, SLC16A12, PLCB3, RXRG, PPME1, RIMS2, YWHAE, LCOR, EIF3C, RAPSN, DDX3X, ZDHHC22, PPM1A, SRRM1, PPARG, APLP2, SLC22A5, ADAM10, QSER1, OBSCN, OSBPL8, AUTS2, TMEM35A, FBXO33, PRPF40A, MEF2C, MSI2, NGB, SRSF7, EIF5, DLG5, FAM135A, SCHIP1, IPCEF1, INPP1, SNRNP70, RAB2A, ANK2, MAGOH, RTN4, TAF3, PCF11, ATP2B3, ASCC1, NAV3, FTH1, PRKAR2A, SV2B, NRXN3, TMEM42, DYNLRB2, CPLX1, AJM1, KIF1A, SLC5A7, GDAP2, CD22, SLK, CDKL4, UBAP2, ACIN1, CHKB
Column: aba9869_Table_S3.xlsx-0-Unnamed_7
Caption: aba9869_Table_S3.xlsx

Paper: PMC7438095 (part 1 of 3)
